Paper: PMC3080274
Source: Rummagene, which extracts columns of genes from supplementary tables. Genes are given as human symbols even where the study used another organism, and not in the table's order.

Column: 1755-8794-4-27.nxml--Symbol
Caption: high expression of cyclin-dependent kinase inhibitor 3 (CDKN3) transcripts was associated with DLBCL (Table **6**)  The top 20 annotated classifier genes of DLBCLRBM16CCNB1TFRCSLC25A4PGDCDKN3CCT8FKBP4BZW2CCT3GMPSMSI1MMRN1SLMAPNDUFV1SBNO1ESPL1MYO19CYC1ANAPC5
Genes (20): ANAPC5, BZW2, CCNB1, CCT3, CCT8, CDKN3, CYC1, ESPL1, FKBP4, GMPS, MMRN1, MSI1, MYO19, NDUFV1, PGD, SBNO1, SCAF8, SLC25A4, SLMAP, TFRC

Column: 1755-8794-4-27-S4.XLS-DLBCL_vs_Remainder-Unigene_name
Caption: tissue was also observed for genes such as TATA box binding protein (TBP)-associated factor 1**4**  Additional file 4Complete list of all classifier genes. an excel file containing 7 spreadsheets  Click here for file
Genes (348): ABCA4, ABCC4, ACTL7A, ADAM12, ADAR, ADCY1, ADD2, ADIPOR1, AGO3, AHCTF1, AHCY, AKAP8L, AMD1, ANAPC1, ANAPC5, ANG, ANKIB1, ANKS1A, APOA2, APPL2, ARMCX5, ASB6, ASPH, ATP1A4, ATP5MC1, ATP5MG, ATXN2L, BAALC, BAG2, BCAR3, BMP4, BMP7, BRD1, BRD2, BRIX1, BZW2, C21orf91, CABLES1, CACNA1E, CAD, CANX, CCDC88C, CCL21, CCR6, CCT3, CCT5, CCT6A, CCT8, CD52, CDC123, CDC25A, CDC25C, CDC37, CDCA8, CDK1, CDKAL1, CDKN3, CDS1, CEP63, CEP70, CFAP74, CFTR, CHAF1B, CHRNA1, CHUK, CKAP5, CLDN1, CLEC4E, CNOT6, COPE, COQ3, COQ7, CPNE5, CRLS1, CRYBB1, CSN1S1, CUL2, CXCL14, CYC1, DDX21, DMAC2L, DNAAF19, DNAH14, DNAJB1, DNAJC2, DRC8, DSC3, DYNLT2, EEA1, EED, EIF3F, ELMO1, ENDOU, ENG, ERCC1, ERH, ESPL1, ESS2, ETF1, EVI2B, EXT1, FAM13B, FAM81A, FBLN2, FGF2, FHIT, FKBP4, FKRP, FOXC1, FOXK1, FTCD, GATA6, GMPS, GNPTG, GPR160, GRAPL, GRHL3, GRPR, GSS, GTF3C3, GTPBP1, GTPBP4, H4C8, HAP1, HAUS2, HAUS3, HDAC2, HDGF, HEPH, HIF3A, HINFP, HK2, HNRNPL, HOXD10, HS3ST3A1, HSP90AB1, HSPA5, HSPBP1, HSPH1, IFT27, IGF2BP3, IKBKB, ILF2, IPO7, IQSEC2, ISCA1, ISY1, ITGA4, KCTD20, KIF1B, KIFBP, KLHL11, KMT2A, LPAR3, LPGAT1, LRRK1, LTB, LYPLA1, LZTR1, MACROH2A1, MAGOH, MAPRE1, MCCC2, MCU, MEGF6, MESP2, MFSD6, MINDY1, MIS18A, MLEC, MLLT10, MMRN1, MRPL15, MRPS14, MRPS6, MSI1, MTA1, MUC15, MX1, MYO19, MZT1, NAMPT, NANS, NBN, NDEL1, NDUFA10, NDUFA7, NDUFV1, NDUFV2, NEDD8, NEK2, NEMF, NGB, NIF3L1, NMD3, NOLC1, NOP56, NOS1AP, NPTN, NRIP3, NUP107, OBI1, OCLN, ODAM, OGFRL1, OLFM1, OPN1SW, OTUD3, P2RY1, PALB2, PATZ1, PCBP4, PCCB, PCSK1, PDCD6, PDXDC1, PDZD4, PFKL, PGAM1, PGCKA1, PGD, PGK1, PGS1, PJA2, PKM, PMCH, PNMA3, POLE, POLL, POLR1C, POU5F2, PRAMEF10, PRC1, PRMT9, PRPF40A, PRSS50, PSMA2, PTGER1, RAB2B, RAD21, RAE1, RAG2, RBKS, RBM41, RBM7, RGS16, RNASE6, RNF111, RNF121, RNF125, RPGRIP1, RPGRIP1L, RPL17, RPS14, RRP12, RSPO3, RUFY2, SBNO1, SCAF11, SCAP, SCCPDH, SCFD1, SCRIB, SEC63, SELENOP, SERPINA10, SERPINB7, SERPINI2, SETD4, SEZ6L, SF3B2, SH3BP2, SLC16A4, SLC16A6, SLC1A2, SLC25A4, SLC26A2, SLC39A9, SLC5A5, SLC6A20, SLC7A9, SLMAP, SMIM14, SMS, SND1, SNRPE, SNRPN, SNTB2, SORL1, SOX3, SQLE, SRP19, SRPK1, STX11, STYXL1, SUOX, SYNRG, TBKBP1, TCEA1, TEDC2, TFAP2C, TFCP2, TGS1, TIAL1, TIMM17B, TJP1, TKT, TMEM109, TMEM150C, TMEM41B, TNFAIP6, TNFSF13, TNPO2, TRA2A, TRANK1, TRIP4, TTC1, TTC9, UBE2Q1, UBE3A, UBR5, UCHL3, UNC93A, USP14, USP28, UTP6, VANGL2, VCF2, VRK1, VRTN, WASF2, WDR4, WDR70, WDR83OS, WHR1, WNK2, WWC1, ZFYVE1, ZIC2, ZNF154, ZNF274, ZNF300, ZNF462, ZNF641, ZNF644, ZNF677, ZNF791, ZPR1

Column: 1755-8794-4-27-S4.XLS-FL_vs_Remainder-Unigene_name
Genes (41): ABCA1, AFF1, AFF2, BICD1, CAMK1D, CASKIN1, CD163, CD180, CD22, CKAP2, CREG1, EDA2R, FEM1B, FIS1, GAB1, GALC, HOXC11, HTR3A, KCNJ12, KIAA0586, LAT2, LMO2, LRRC4C, MAP2K3, MAPK10, OAS2, PCDHB1, PEX5, PITRM1, PPARGC1B, RAB40B, RASGRP3, RGS13, SERPINB10, SOX3, SWAP70, SYT17, TXNDC11, XBP1, ZNF608, ZNF740

Column: 1755-8794-4-27-S4.XLS-cHL_vs_Remainder-Unigene_name
Genes (28): ASPH, BATF3, CCL17, CCL22, CCR5, CD180, CD7, CHI3L1, CISH, CXCR6, FBP1, GK, HCAR3, IL23A, IRAG2, KLRB1, LY96, MAX, MVP, OSBPL10, PSAP, RNF213, SATB1, SERPINA1, SOD2, STAT1, TNIK, TXN

Column: 1755-8794-4-27-S4.XLS-RL_vs_Lymphoma-Unigene_name
Genes (81): ABO, ADARB1, ADIRF, ANK2, ARMCX5, ATP6V1A, ATP6V1H, BHLHE41, C1orf56, C4BPB, CAMK2B, CBX4, CCL21, CCR6, CCT6B, CHRNE, CKAP2, CLBA1, CLSTN1, COL14A1, CRTC3, CTSZ, DAB2, DNAI7, DOCK1, DTX4, EPHA1, EPHA4, ERI1, FAM216A, FLT3LG, FURIN, GAA, GCDH, GNPAT, GRAP2, GUCY1A1, HEATR6, HMBS, IL7R, INPPL1, IP6K1, ITGA6, KRAS, LDB2, LUC7L3, MAP3K7CL, MYLK, MYO15B, NFIB, NR2F2, OR10D3, PCDH10, PDSS2, PECAM1, PITPNM1, PKM, PLA2G2D, PLA2R1, PLAC8, POU5F1, PPCS, PRCP, PTGR1, PTPRK, RGS5, RPL15, SERPINA5, SERPINI1, SLC25A14, SS18L2, SYNPO2, TAF3, TCEA3, TJP1, TM7SF3, TMEM68, TULP4, TXNIP, USP53, YEATS2

Column: 1755-8794-4-27-S4.XLS-cHL_vs_NHL-Unigene_name
Genes (32): ASPH, ATP8B1, CCL17, CCL18, CCL22, CCR5, CD180, CD7, CHI3L1, CISH, CREBL2, CXCR6, ELP4, FBP1, FRMD4B, GK, HCAR3, IL23A, IRAG2, ITK, KLRB1, LY96, MAX, MVP, OSBPL10, PSAP, SATB1, SERPINA1, SOD2, STAT1, TNIK, TXN

Column: 1755-8794-4-27-S4.XLS-Multiclass-Unigene_name
Genes (30): ABO, ADGRE2, CCL17, CCL22, CCR1, CCR6, CD163, CD180, CD7, CD79A, CHI3L1, CKAP2, CREG1, ELP4, GK, HOXC11, IL22RA1, IRAG2, KLRB1, OSBPL10, PGD, PRCP, SERPINA1, SOD2, STAT1, SWAP70, TXN, TXNDC11, XBP1, ZNF608

Column: 1755-8794-4-27-S4.XLS-Common_genes-Unnamed_1
Genes (26): ABO, CCL17, CCL22, CCR6, CD163, CD180, CD7, CHI3L1, CREG1, ELP4, GK, HOXC11, IGL, IRAG2, KLRB1, OSBPL10, PGD, PRCP, SERPINA1, SOD2, STAT1, SWAP70, TXN, TXNDC11, XBP1, ZNF608
